Source: Rummagene, which extracts columns of genes from supplementary tables. Genes are given as human symbols even where the study used another organism, and not in the table's order.

Genes (267): A2ML1, AARS1, ABCC3, ABCG1, ACOX1, ADGRF1, ADGRL1, ADGRL2, AGR2, AHCYL2, AKAP12, AKR1B10, AKR1C2, AKR1C3, ALDH3B2, ALOX12B, AMH, AMTN, ANKRD22, ANTKMT, ANXA1, AOC1, APOBEC3A, APOBEC3B, AQP3, ATP13A2, ATP1A1, B3GNT5, B4GALT4, BAMBI, BCAT1, BDKRB1, BDKRB2, BLNK, BMP2, BNIPL, C1orf21, CALML5, CAMK2D, CAPN14, CCDC3, CCDC80, CCDC88B, CCL20, CCL26, CD24, CD276, CD320, CEL, CES2, CFH, CGN, CLCA2, CLDN4, CLDN7, CLIC3, CLMN, CLMP, CLU, CNFN, CNN3, COPZ2, CRABP2, CRNN, CST6, CSTA, CSTB, CTSC, CXCL14, CYP26B1, CYP3A5, CYSRT1, DBI, DBP, DDX60, DDX60L, DHRS9, DSC2, DUOXA1, DYNLT3, EDIL3, ELAVL2, ELK3, EMP1, EN1, EVPLL, FABP4, FAM3C, FETUB, FHL1, FUT8, G6PC3, GALNT7, GAST, GBP1, GBP2, GINS2, GJA1, GJB6, GLIPR1, GLRX2, GLUL, GNE, GPNMB, GPR15LG, GRAMD1C, GRHL1, GYG1, HCAR2, HDAC9, HERC6, HIGD1A, HSPB3, HSPH1, HTRA1, IFI44, IFI44L, IGFBP2, IGFBP6, IGSF8, IKZF2, IL1RN, IL20RB, IL36A, IL36G, IL36RN, INPP4B, ISG20, ITGAV, IVL, KCNMA1, KIRREL1, KLHDC4, KLK6, KRT13, KRT14, KRT4, KRT84, KRTDAP, KYNU, LIPH, LMO7, LOXL2, LRIG3, LTB4R, LYN, LYNX1, LYPD3, MAB21L4, MAL2, MARCKSL1, MC1R, MDFIC, MDK, MMP10, MMP13, MMP9, MPP7, NBEAL2, NDRG2, NID1, NLGN2, NR1D1, NT5C2, NTS, OAS1, ODC1, OLFML2A, OTUD1, PADI1, PALLD, PCDH1, PI3, PLA2G4E, PLA2G4F, PLAU, PPP1R12B, PRDM1, PRSS22, PRXL2A, PSMB10, PTPRZ1, RAB24, RAB26, RASA1, RASSF10, RASSF9, RBM47, RCAN1, RFLNB, RHOV, RIGI, S100A12, S100A14, S100A7, S100A8, S100A9, S100P, SAC3D1, SAMD9, SAMD9L, SBSN, SCARB1, SCEL, SCNN1G, SDR9C7, SEMA3A, SEMA7A, SESN2, SH2D1B, SH2D4A, SLC16A2, SLC28A3, SLC39A2, SLC39A6, SLC6A14, SLC7A1, SLC7A8, SLC9A7, SLCO1B3, SLURP1, SMAD6, SOCS2, SORT1, SOX2, SPINK7, SPRR1A, SPRR1B, SPRR2B, SPRR3, SRPX2, STRA6, SULT2B1, SYBU, SYK, TENM2, TFPI2, TGM5, THSD1, TIMP1, TMCC3, TMEM158, TMPRSS11A, TMPRSS11D, TMPRSS11F, TMPRSS13, TNFAIP3, TP53INP1, TRIM16, TRIM2, TRPS1, TTC9, TWIST1, TXNIP, UGCG, UGT2B7, USP54, VEGFC, VSIR, ZC3H8, ZDHHC13, ZDHHC21, ZNF185, ZNF367, ZNF543, ZNF750, ZSWIM4
Column: sph004182602st3.xlsx-Increase_or_decrease_in_Week_3-Gene

Paper: PMC6052337
